Paper: PMC13812205
Gene lists read by software from the paper's tables and supplementary files (Rummagene). Names were converted to human gene symbols, whatever the organism studied; row order is not kept.

Column: 12072_2026_11141_MOESM2_ESM.csv--Human_HSC_Early_Hard_Signature
Genes (28): ADM AKAP12 ANKRD1 ANXA3 BASP1 BDNF CCN2 CCND1 CRIM1 CXCL2 DDAH1 F3 GPRC5B HBEGF IRAG1 LRRC32 METRNL MYL9 PRSS23 PSAT1 S100A6 SLCO4A1 SYN3 TAGLN THBS1 TIMP3 TM4SF1 UCK2
